Paper: PMC5350134
Gene lists read by software from the paper's tables and supplementary files (Rummagene). Names were converted to human gene symbols, whatever the organism studied; row order is not kept.

Column: fonc-07-00030.nxml--Gene_symbol; fonc-07-00030.nxml--ENSEMBL_ID
Caption: and methylation levels of Gcore independently in two landmark PCa datasets: Grasso et al. (2**3**)  Differential methylation analysis between tumor and normal samples based on Brocks et al. dataset (22)ENSG00000128918ENSG00000187553ENSG00000095596ENSG00000003137ENSG00000121039ENSG00000197894ENSG00000162496ENSG00000196344ENSG00000196616ENSG00000187758
Genes (10): CYP26A1, CYP26B1, ADH1A, ADH5, ADH1B, RDH10, ALDH1A2, DHRS3, CYP26C1, ADH7
